Paper: PMC2808704
Source: Rummagene, which extracts columns of genes from supplementary tables. Genes are given as human symbols even where the study used another organism, and not in the table's order.

Column: v1.xml-Table_3-Associated_Gene
Genes (9): BLMH, SLC6A4, RHBDL3, GIT1, SSH2, NF1, CPD, EFCAB5, MYO18A
